Gene lists read by software from the paper's tables and supplementary files (Rummagene). Names were converted to human gene symbols, whatever the organism studied; row order is not kept.

Genes (6): CREB3L3, GBX2, HAS3, PDK4, PLIN2, RGS16
Column: cimb-47-00548.nxml-Table_2-Gene_ID; cimb-47-00548.nxml-Table_2-Gene_Name

Genes (8): ABCA10, BST1, COL3A1, CYP7A1, IMPG2, SCN2A, SCN7A, ZFP2
Column: cimb-47-00548.nxml-Table_3-Gene_ID; cimb-47-00548.nxml-Table_3-Gene_Name

Paper: PMC12293776
